Paper: PMC2997674
Gene lists read by software from the paper's tables and supplementary files (Rummagene). Names were converted to human gene symbols, whatever the organism studied; row order is not kept.

Column: v1.xml-Table_4-expressedgene
Genes (6): SLC7A9, DAB2, CNOT11, ATP1B3, SHROOM3, PABIR1
